Paper: PMC12398612 (part 1 of 2)
Source: Rummagene, which extracts columns of genes from supplementary tables. Genes are given as human symbols even where the study used another organism, and not in the table's order.

Column: 41467_2025_63496_MOESM3_ESM.xlsx-Summary-Unnamed_1; 41467_2025_63496_MOESM3_ESM.xlsx-replicate_1-Gene_names; 41467_2025_63496_MOESM3_ESM.xlsx-replicate_2-Gene_names; 41467_2025_63496_MOESM3_ESM.xlsx-replicate_3-Gene_names
Genes (1641): AAAS, AARS1, AARS2, ABCB10, ABCB7, ABCB8, ABCD3, ABCE1, ABCF2, ABHD10, ABHD11, ABI1, ACAA2, ACACA, ACAD11, ACAD9, ACADM, ACADSB, ACADVL, ACAT1, ACBD3, ACLY, ACO1, ACO2, ACOT1, ACOT9, ACOX1, ACSL1, ACSL3, ACSL4, ACTB, ACTN1, ACTN4, ACTR1A, ACTR1B, ACTR2, ACTR3, ADAR, ADD1, ADD3, ADH5, ADPGK, ADSL, ADSS2, AFG3L2, AGK, AGL, AGPS, AHCTF1, AHCY, AHCYL2, AHNAK, AHSA1, AIFM1, AIMP1, AIMP2, AK2, AK4, AKAP1, AKAP17A, AKR1B1, AKR7A2, ALCAM, ALDH18A1, ALDH1B1, ALDH1L2, ALDH2, ALDH3A2, ALDH5A1, ALDH7A1, ALDH9A1, ALDOA, ALDOC, ALG1, ALG6, ALG8, AMOT, ANKRD17, ANP32B, ANXA2, ANXA5, ANXA6, ANXA7, AP1B1, AP1G1, AP1M1, AP2A1, AP2A2, AP2B1, AP2M1, AP2S1, AP3B1, AP3D1, AP3M1, APEH, APEX1, API5, APMAP, APRT, ARCN1, ARF3, ARF4, ARHGAP17, ARIH1, ARL1, ARL8A, ARMCX3, ARMH3, ARPC1A, ARPC1B, ARPC2, ARPC4, ASCC3, ASNS, ASPH, ATAD1, ATAD3A, ATAD3B, ATIC, ATL2, ATL3, ATP13A1, ATP1A1, ATP1B3, ATP2A2, ATP2B1, ATP5F1A, ATP5F1B, ATP5F1C, ATP5MG, ATP5MK, ATP5PB, ATP5PO, ATP6V0A1, ATP6V0D1, ATP6V1A, ATP6V1H, ATXN10, ATXN2L, AUP1, B4GAT1, BAG6, BAZ1A, BCAP31, BCAT2, BCLAF1, BCS1L, BICD2, BLMH, BOLA2, BPNT1, BRIX1, BSG, BUB3, BYSL, BZW1, BZW2, C1QBP, C1orf35, CA2, CAB39, CACNG6, CACYBP, CAD, CALR, CALU, CAND1, CANX, CAP1, CAPN2, CAPRIN1, CAPZA1, CAPZB, CARM1, CARS1, CASK, CBR1, CBS, CCAR1, CCAR2, CCDC22, CCDC47, CCT2, CCT3, CCT4, CCT5, CCT6A, CCT7, CCT8, CD276, CDC27, CDC37, CDC42, CDC42BPB, CDC5L, CDC73, CDK1, CDK2, CDK4, CDK5, CDK5RAP3, CDK6, CDKAL1, CDKN2A, CEBPZ, CEP170, CERS2, CFAP20, CFL1, CHD4, CHERP, CHID1, CHORDC1, CIP2A, CISD2, CKAP4, CKAP5, CKB, CKMT1A, CLASP1, CLIC1, CLIP1, CLPB, CLPP, CLPTM1, CLPX, CLTC, CLUH, CMTR1, CNN3, CNOT1, CNOT10, CNP, CNPY2, COASY, COG5, COG7, COL6A1, COLGALT1, COMT, COPA, COPB1, COPB2, COPG1, COPG2, COPS2, COPS3, COPS4, COPS6, COPZ1, COQ8A, CORO1B, CORO1C, COX15, COX4I1, COXFA4, CPD, CPNE3, CPOX, CPSF1, CPSF2, CPSF3, CPSF6, CPT1A, CPT2, CRTAP, CRYZ, CS, CSDE1, CSE1L, CSK, CSNK1E, CSNK2A1, CSNK2A2, CSNK2B, CSTB, CSTF1, CSTF3, CTNNA1, CTNNB1, CTNNBL1, CTNND1, CTPS1, CTTN, CUL1, CUL2, CUL3, CUL4B, CUL5, CWF19L1, CYB5B, CYB5R1, CYB5R3, CYC1, CYCS, CYFIP1, CYP51A1, CYRIB, DAD1, DAP3, DARS1, DARS2, DAZAP1, DBN1, DCTN1, DCTN2, DCTN4, DCXR, DDB1, DDOST, DDT, DDX1, DDX10, DDX17, DDX18, DDX19A, DDX20, DDX21, DDX23, DDX24, DDX27, DDX39A, DDX39B, DDX3X, DDX41, DDX42, DDX46, DDX47, DDX49, DDX5, DDX50, DDX51, DDX52, DDX56, DDX6, DEGS1, DEK, DFFA, DHCR24, DHCR7, DHRS7, DHRS7B, DHX15, DHX29, DHX30, DHX36, DHX37, DHX57, DHX9, DIMT1, DKC1, DLAT, DLD, DLG1, DLST, DNAAF5, DNAJA1, DNAJA2, DNAJA3, DNAJB1, DNAJC10, DNAJC11, DNAJC7, DNMT1, DOCK7, DPM1, DPP3, DPYSL2, DPYSL5, DRG1, DRG2, DSG2, DSP, DST, DTYMK, DYNC1H1, DYNC1LI1, DYNLL1, EBP, ECH1, ECHS1, ECI1, ECPAS, EDC3, EDC4, EEA1, EEF1A1, EEF1A2, EEF1B2, EEF1D, EEF1G, EEF2, EFTUD2, EHD4, EI24, EIF2A, EIF2B1, EIF2B2, EIF2B4, EIF2S1, EIF2S2, EIF2S3, EIF3A, EIF3B, EIF3C, EIF3D, EIF3E, EIF3F, EIF3G, EIF3H, EIF3I, EIF3K, EIF3L, EIF3M, EIF4A1, EIF4A3, EIF4B, EIF4E, EIF4G1, EIF4G2, EIF5A, EIF5B, ELAC2, ELAVL1, ELMOD2, ELP1, ELP3, EMC1, EMC2, EMC8, EMD, EML4, ENAH, ENDOD1, ENO1, EPB41, EPB41L2, EPB41L3, EPHX1, EPRS1, EPS15L1, ERC1, ERGIC1, ERGIC2, ERGIC3, ERH, ERLIN1, ERLIN2, ERMP1, ERO1A, ERP44, ESYT1, ESYT2, ETF1, ETFA, ETFB, ETFDH, EXOC1, EXOC5, EXOSC10, EXOSC9, EZR, FAF2, FAM120A, FAM162A, FANCI, FAR1, FARSA, FARSB, FASN, FASTKD2, FASTKD4, FBL, FDFT1, FDPS, FEN1, FERMT2, FH, FHL1, FKBP10, FKBP3, FKBP4, FKBP9, FLII, FLNA, FLNC, FLOT1, FLOT2, FNDC3A, FNTA, FSCN1, FTSJ3, FUBP1, FUBP3, FUNDC2, FUS, FXR1, FXR2, FYTTD1, G3BP1, G3BP2, G6PD, GAA, GAK, GALK1, GALNT2, GALNT7, GAPDH, GAPVD1, GART, GBF1, GCC2, GCDH, GCN1, GDE1, GDI2, GDPD1, GEMIN4, GEMIN5, GET3, GFM1, GFPT1, GIPC1, GLA, GLE1, GLG1, GLMN, GLO1, GLRX3, GLUD1, GLYR1, GMPPA, GMPPB, GMPS, GNA11, GNA13, GNAI3, GNAS, GNB1, GNB2, GNE, GNL2, GNL3, GNPAT, GNPDA1, GOLGA2, GOLGA3, GOLGA5, GOLGB1, GOLIM4, GOT1, GOT2, GPAA1, GPD2, GPHRB, GPI, GPS1, GRHPR, GRSF1, GRWD1, GSR, GSTK1, GSTM3, GSTO1, GSTP1, GTF2I, GTF3C1, GTF3C2, GTF3C3, GTF3C4, GTF3C5, GTPBP1, GTPBP10, GTPBP4, GYS1, H1-0, H1-10, H1-3, H2AZ2, H3C1, H4C1, HACD2, HACD3, HACL2, HADH, HADHA, HADHB, HARS1, HAT1, HAUS6, HBS1L, HCFC1, HDAC1, HDAC2, HDHD5, HDLBP, HEATR1, HECTD1, HELLS, HERC2, HEXA, HGS, HIC2, HINT1, HIP1R, HK1, HK2, HLA-A, HLA-C, HM13, HMGB1, HMGCS1, HMOX2, HNRNPA0, HNRNPA1, HNRNPA2B1, HNRNPA3, HNRNPAB, HNRNPD, HNRNPF, HNRNPH1, HNRNPK, HNRNPL, HNRNPM, HNRNPR, HNRNPU, HNRNPUL1, HNRNPUL2, HP1BP3, HPRT1, HRNR, HSD17B10, HSD17B11, HSD17B12, HSD17B4, HSDL1, HSDL2, HSP90AA1, HSP90AB1, HSP90B1, HSPA1A, HSPA4, HSPA4L, HSPA5, HSPA8, HSPA9, HSPD1, HSPH1, HTT, HUWE1, HYOU1, IARS1, IARS2, ICMT, IDE, IDH1, IDH2, IDH3A, IDH3B, IGF2BP1, IGF2BP3, IGF2R, IKBIP, ILF2, IMPDH1, IMPDH2, IPO4, IPO5, IPO7, IPO8, IPO9, IQGAP1, IRS4, ISOC1, ISYNA1, ITCH, IVD, JUP, KARS1, KCTD12, KDM1A, KDM2A, KHDRBS1, KHSRP, KIF11, KIF2A, KIF5B, KIFBP, KLC1, KPLCE, KPNA1, KPNA2, KPNB1, KPRP, KRT1, KRT10, KRT14, KRT2, KRT5, KRT9, KTN1, LAMB1, LAMTOR1, LAP3, LARP1, LARS1, LARS2, LAS1L, LBR, LDHA, LDHB, LEMD3, LETM1, LIMA1, LMAN1, LMAN2, LMF2, LMNA, LMNB1, LMNB2, LONP1, LPCAT1, LPCAT2, LRBA, LRPAP1, LRPPRC, LRRC40, LRRC47, LRRC59, LSG1, LSS, LTA4H, LUC7L2, LYAR, LYPLAL1, MACF1, MAGED2, MAGOHB, MAGT1, MAP1B, MAP1S, MAP2K2, MAP4, MAPK1, MAPK3, MAPRE1, MAT2A, MATR3, MAVS, MBOAT7, MCAT, MCCC1, MCCC2, MCM2, MCM3, MCM4, MCM5, MCM6, MCM7, MCMBP, MDH1, MDH2, MDN1, ME2, MFN2, MGAT2, MGST1, MGST3, MIA3, MID1, MIPEP, MKI67, MLEC, MMGT1, MMS19, MMUT, MOGS, MOV10, MPC2, MPP1, MPST, MRI1, MRPL13, MRPL15, MRPL16, MRPL20, MRPL21, MRPL22, MRPL27, MRPL3, MRPL37, MRPL38, MRPL39, MRPL4, MRPL44, MRPL45, MRPL9, MRPS15, MRPS16, MRPS17, MRPS18A, MRPS2, MRPS22, MRPS25, MRPS27, MRPS30, MRPS34, MRPS5, MRPS7, MRPS9, MRTO4, MSH2, MSH6, MSN, MT-CO2, MTA2, MTAP, MTCH1, MTCH2, MTHFD1, MTHFD1L, MTHFD2, MTOR, MTPN, MTREX, MYBBP1A, MYDGF, MYG1, MYH10, MYH14, MYH9, MYL6, MYO1B, MYO1C, MYO1D, NAA15, NAA25, NAA30, NAA35, NAA50, NAE1, NAMPT, NAP1L1, NAP1L4, NARS1, NARS2, NAT10, NBAS, NCAM1, NCAPD2, NCAPG, NCAPH, NCBP1, NCKAP1, NCLN, NDC1, NDRG1, NDUFA10, NDUFA9, NDUFS1, NDUFS2, NDUFS7, NDUFV1, NEK9, NIBAN2, NIFK, NIPBL, NIPSNAP1, NIPSNAP2, NKRF, NME2, NME3, NMT1, NNT, NOB1, NOC2L, NOC3L, NOC4L, NOL6, NOL9, NOMO2, NONO, NOP14, NOP2, NOP56, NOP58, NPEPPS, NPLOC4, NPM1, NRDC, NSA2, NSDHL, NSF, NSUN2, NUCB2, NUCLEOLIN, NUDC, NUDT19, NUDT21, NUP107, NUP133, NUP153, NUP155, NUP160, NUP188, NUP205, NUP210, NUP214, NUP37, NUP43, NUP85, NUP88, NUP93, NUP98, NUTF2, NXF1, OAT, OCRL, ODR4, OGDH, OGT, OLA1, OPA1, OPA3, OSBP, OSBPL11, OSBPL8, OSBPL9, OSTC, OTUB1, OXA1L, P3H1, P4HA1, P4HB, PA2G4, PABPC1, PABPC4, PACSIN2, PAFAH1B1, PAICS, PAK2, PARK7, PARP1, PC, PCBP1, PCCA, PCCB, PCK2, PCMT1, PCNA, PCYOX1, PCYOX1L, PDCD11, PDCD6IP, PDE12, PDHA1, PDHB, PDIA3, PDIA4, PDIA5, PDIA6, PDLIM1, PDLIM5, PDPR, PDS5A, PDS5B, PDXK, PEBP1, PELO, PELP1, PEPD, PES1, PFAS, PFDN5, PFKL, PFKM, PFKP, PFN1, PGAM1, PGAM5, PGD, PGK1, PGM1, PGM2, PGM3, PGP, PGRMC1, PHB1, PHB2, PHF3, PHGDH, PI4KA, PI4KB, PICALM, PIGS, PIGT, PIK3C2A, PITPNB, PITRM1, PKM, PKN2, PLAA, PLEC, PLIN3, PLK1, PLOD1, PLOD3, PLRG1, PLS1, PLS3, PLXNA1, PLXNB2, PMPCA, PMPCB, PNO1, PNP, PNPT1, POFUT1, POLD1, POLDIP2, POLDIP3, POLR1A, POLR1B, POLR1E, POLR2A, POLR2B, POLR3A, POLRMT, PON2, POP1, POR, PPA1, PPA2, PPAN, PPAT, PPIA, PPIB, PPID, PPME1, PPOX, PPP1CA, PPP1CB, PPP1R8, PPP2CA, PPP2R1A, PPP2R2A, PPP2R5D, PPP5C, PPP6C, PPP6R1, PRDX1, PRDX2, PRDX3, PRDX4, PRDX5, PRDX6, PREB, PREP, PRKAG1, PRKAR2A, PRKCSH, PRKDC, PRMT5, PRPF19, PRPF4, PRPF6, PRPF8, PRPS1, PRPSAP1, PRPSAP2, PRRC2A, PRRC2C, PRXL2A, PSAT1, PSMA1, PSMA3, PSMA4, PSMA5, PSMA6, PSMA7, PSMB1, PSMB3, PSMB4, PSMB5, PSMC1, PSMC2, PSMC3, PSMC4, PSMC5, PSMC6, PSMD1, PSMD10, PSMD11, PSMD12, PSMD13, PSMD14, PSMD2, PSMD3, PSMD6, PSMD7, PSMD8, PSMG2, PSPC1, PTBP1, PTCD3, PTGES3, PTGR3, PTK7, PTP4A2, PTPA, PTPN1, PTPN11, PTPN23, PTRH2, PUF60, PUS1, PVR, PWP2, PYCR1, PYCR2, PYCR3, PYGB, PYGL, QTRT2, RAB10, RAB11FIP1, RAB13, RAB14, RAB18, RAB1A, RAB1B, RAB21, RAB22A, RAB2A, RAB35, RAB3GAP1, RAB3GAP2, RAB4A, RAB5C, RAB7A, RAB8A, RAB9A, RAC1, RAC3, RACK1, RALA, RAN, RANBP1, RANBP2, RANGAP1, RAP1A, RAP1B, RAP1GDS1, RARS1, RAVER1, RBBP4, RBBP7, RBM10, RBM12, RBM14, RBM15, RBM25, RBM28, RBM34, RBM39, RCC1, RCC2, RCN1, RDH11, RDH14, RDX, RECQL, REEP4, REEP5, REPS1, RER1, RETSAT, REXO4, RFC3, RFC5, RFT1, RHEB, RHOA, RHOG, RHOT2, RIC8A, RIF1, RMDN3, RMP64, RNF5, RNH1, RNPEP, RO60, ROCK1, ROCK2, RPA1, RPF2, RPL10, RPL10A, RPL11, RPL12, RPL13, RPL13A, RPL14, RPL15, RPL17, RPL18, RPL18A, RPL19, RPL21, RPL22, RPL23, RPL23A, RPL24, RPL26, RPL27, RPL27A, RPL28, RPL29, RPL3, RPL30, RPL31, RPL32, RPL34, RPL35, RPL35A, RPL36, RPL36A, RPL37A, RPL38, RPL39, RPL4, RPL5, RPL6, RPL7, RPL7A, RPL8, RPL9, RPLP0, RPN1, RPN2, RPP30, RPS10, RPS11, RPS12, RPS13, RPS14, RPS15, RPS15A, RPS16, RPS17, RPS18, RPS19, RPS2, RPS20, RPS23, RPS24, RPS25, RPS26, RPS27, RPS27A, RPS29, RPS3, RPS3A, RPS4X, RPS5, RPS6, RPS7, RPS8, RPS9, RPSA, RRBP1, RRM1, RRP12, RRP1B, RRP8, RSL1D1, RTCA, RTCB, RTN3, RTN4, RTTN, RUFY1, RUVBL1, RUVBL2, SACM1L, SAMM50, SAR1A, SAR1B, SART3, SBDS, SCAMP1, SCAMP2, SCAMP3, SCFD1, SCO1, SCO2, SCRIB, SCYL1, SDF2L1, SDHA, SEC11A, SEC16A, SEC22B, SEC23A, SEC23B, SEC23IP, SEC24B, SEC24C, SEC24D, SEC31A, SEC61A1, SEC61B, SEC63, SEH1L, SEL1L, SENP3, SERBP1, SERPINH1, SF1, SF3A1, SF3A2, SF3A3, SF3B1, SF3B2, SF3B3, SFPQ, SFXN1, SFXN4, SGPL1, SGTA, SHMT1, SHMT2, SHTN1, SIN3A, SKIC3, SLC12A2, SLC16A1, SLC1A5, SLC25A1, SLC25A10, SLC25A11, SLC25A13, SLC25A20, SLC25A22, SLC25A24, SLC25A3, SLC25A32, SLC25A4, SLC25A5, SLC25A6, SLC27A4, SLC35B2, SLC3A2, SLC5A6, SLC7A1, SLK, SMARCA4, SMARCA5, SMARCC1, SMARCD2, SMC1A, SMC2, SMC3, SMC4, SMCHD1, SMU1, SND1, SNRNP200, SNRNP40, SNRPD1, SNRPD3, SNTB2, SNX1, SNX2, SNX27, SNX3, SOAT1, SORD, SPAG9, SPCS1, SPCS2, SPCS3, SPTAN1, SPTBN1, SPTBN2, SPTLC1, SPTLC2, SRCAP, SRI, SRM, SRP54, SRP68, SRP72, SRPK1, SRPRA, SRPRB, SRRM1, SRRM2, SRRT, SRSF1, SRSF3, SRSF6, SRSF7, SSB, SSR1, SSR4, ST13, STAG2, STAT1, STAT3, STAU1, STEAP3, STIM1, STIP1, STK26, STMN1, STOM, STRAP, STRBP, STT3A, STT3B, STUB1, STX12, STX4, STXBP1, STXBP2, STXBP3, SUCLA2, SUCLG1, SUGP2, SUMO2, SUN1, SUN2, SUPT5H, SUPT6H, SUPV3L1, SURF4, SYMPK, SYNCRIP, SYNGR2, TACO1, TALDO1, TANC1, TARS1, TARS2, TBCD, TBL2, TBL3, TCERG1, TCOF1, TCP1, TECR, TELO2, TEX10, TEX264, TFB1M, TFG, TFIP11, TFRC, THEM6, THOC2, THOP1, THRAP3, TIFAB, TIMM23, TIMM29, TIMM44, TIMM50, TIMMDC1, TIPRL, TKT, TLE3, TLN1, TM9SF1, TM9SF2, TM9SF3, TM9SF4, TMED10, TMED2, TMED5, TMED7, TMED9, TMEM11, TMEM177, TMEM192, TMEM205, TMEM209, TMEM214, TMEM245, TMEM33, TMEM38B, TMEM43, TMEM70, TMPO, TMX1, TMX2, TNPO1, TNPO3, TOMM40, TOMM70, TOP1, TOR1A, TOR1AIP2, TPI1, TPM3, TPP1, TPR, TPT1, TRA2B, TRAP1, TRIM25, TRIM26, TRIM28, TRIP11, TRIP13, TRMT10C, TRRAP, TRUB1, TSFM, TSLIG3A, TSN, TSR1, TST, TTC1, TTC13, TTLL12, TUBA1A, TUBA1B, TUBA1C, TUBB, TUBB2A, TUBB2B, TUBB4B, TUBB8, TUBG1, TUFM, TWF2, TXLNA, TXN, TXNDC12, TXNDC17, TXNDC5, U2AF1, U2AF2, U2SURP, UAP1, UBA1, UBA2, UBA6, UBAP2, UBAP2L, UBE2D3, UBE2K, UBE2M, UBE2N, UBE2O, UBE3C, UBE4A, UBR4, UCHL1, UCHL5, UFD1, UFL1, UFSP2, UGGT1, UGP2, UHRF1, UMPS, UNC45A, UPF1, UQCRC1, UQCRC2, UQCRFS1, URB1, URB2, USO1, USP10, USP24, USP39, USP7, USP9X, UTP18, UTP20, UTP25, UTRN, VAMP7, VAPA, VAPB, VARS1, VAT1, VCL, VCP, VDAC1, VDAC2, VDAC3, VIM, VPS13A, VPS26A, VPS33A, VPS35, VPS45, VPS4A, VTA1, WARS1, WASHC4, WDR1, WDR3, WDR36, WDR5, WDR6, WDR77, WDR82, WNK1, XPNPEP1, XPO1, XPO5, XPO7, XPOT, XRCC5, XRCC6, XRN2, YARS1, YARS2, YIPF5, YME1L1, YTHDC2, YTHDF2, YTHDF3, YWHAE, YWHAG, YWHAQ, YWHAZ, ZC3HAV1, ZMPSTE24, ZMYM4, ZNF512, ZNF512B, ZNF638, ZPR1, ZW10

Column: 41467_2025_63496_MOESM4_ESM.xlsx-SeeID_3-EA-Unnamed_2
Genes (383): ABCD3, ABCF2, ABHD14B, ACSL3, ACTB, ACTN4, ACTR2, ADH5, ADPGK, AGK, AHCY, AHSA1, AIG1, AIMP2, AK2, ALDOA, AP3M1, APPL1, ARCN1, ARF5, ARL8B, ARPC2, ARPC5L, ATIC, ATP13A1, ATP2A2, ATP5F1B, ATP6AP1, ATP6V1A, ATRAID, AUP1, BCAP31, BET1, BNIP1, BSG, BTF3L4, CA2, CAD, CALR, CALU, CANX, CAP1, CAPRIN1, CAPZA1, CCDC124, CCDC134, CCDC47, CCT5, CCT7, CCT8, CDC42, CDK5RAP2, CERS2, CHCHD3, CHID1, CHORDC1, CKAP4, CKB, CKMT1A, CKS1B, CKS2, CLINT1, CLN6, CLPTM1, CLTC, CNPY2, COL6A1, COPA, COPB1, COPB2, COPS2, CSDE1, CSE1L, CSNK1E, CSTB, CTAGE6, CTPS1, CTTN, CUL4B, CYB5A, CYB5B, CYB5R3, CYP51A1, DARS1, DCTN2, DCTPP1, DDOST, DDT, DDX3X, DFFA, DHCR24, DHFR, DIAPH1, DNAJA1, DNAJA2, DNM1L, DPAGT1, DPM3, DRG1, DYNC1H1, EBP, EEF1A1, EEF1D, EEF1G, EEF2, EFHD2, EIF1AX, EIF2S2, EIF2S3, EIF3A, EIF3C, EIF3L, EIF4A1, EIF5A, ELMOD2, EMC3, EMD, ENO1, EPB41L2, EPHX1, EPRS1, ERO1A, ERP44, ESYT1, ESYT2, FAF2, FAM114A2, FARSB, FASN, FEN1, FKBP2, FKBP3, FKBP8, FLNB, FLYWCH1, GANAB, GAPDH, GART, GCN1, GET3, GFPT1, GK, GLRX3, GOSR2, GSR, HACD3, HACL2, HDLBP, HK1, HMGB1, HMOX2, HNRNPA1, HSD17B11, HSP90AA1, HSP90AB1, HSP90B1, HSPA1A, HSPA5, HSPA8, HSPA9, HSPH1, HYOU1, IARS1, IKBIP, IMMT, KARS1, KPNB1, KTN1, LAMTOR1, LARS1, LBR, LMAN1, LMNA, LMNB1, LMNB2, LRPAP1, LRRC57, LRRC59, MAD1L1, MANF, MAP3K3, MAP4, MAPRE1, MARCKS, MDH2, MID1, MRI1, MTCH2, MTDH, MTX2, MYH10, MYH9, NAA50, NAMPT, NCLN, NDRG1, NDUFA13, NME2, NOMO2, NRG4, NSDHL, NUCB2, NUDC, NUDT5, NUP133, NUP155, NUP214, NUP37, NUP93, OSBP, OSBPL9, OTUB1, P4HB, PABPC1, PABPC4, PAFAH1B1, PAIP1, PARP1, PCMT1, PCYOX1, PDIA3, PDIA4, PDIA5, PDLIM1, PER1, PEX14, PFKP, PFN1, PGAM1, PHGDH, PIGK, PITPNB, PKM, PLS3, PNP, PON2, POR, PPP6C, PRDX1, PRDX4, PREB, PRKCSH, PRMT1, PSAT1, PSMA1, PSMB1, PSMB2, PSMD10, PSMD11, PSMD13, PSMD4, PTGES3, PTP4A2, PTPN1, PTPN9, PTRH2, PYGL, RAB10, RAB14, RAB21, RAB24, RAB2A, RAB3GAP1, RAB5C, RAB9A, RAN, RANBP2, RANGAP1, RARS1, RBM8A, RCN2, RDH11, REEP6, RNPEP, RPL10, RPL10A, RPL17, RPL18A, RPL23, RPL23A, RPL26, RPL3, RPL6, RPL8, RPN1, RPN2, RPS12, RPS13, RPS15, RPS20, RPS27, RPS4X, RPS6, RTN3, RTN4, SACM1L, SAR1A, SCAMP3, SCD, SDF2L1, SEC23A, SEC24B, SEC61A1, SEC63, SERBP1, SERPINH1, SET, SFPQ, SGTA, SLC16A1, SLC25A5, SLMAP, SMC3, SMC4, SND1, SNRPD1, SNX1, SPCS2, SQLE, SRI, SRP54, SRP68, SRP72, SRP9, SRPRB, SSB, SSR4, ST13, STIM1, STMN1, STRAP, STUB1, STX18, SURF4, SYNCRIP, TAP2, TARS1, TCP1, TECR, TEX264, TKT, TLN1, TMED10, TMED2, TMED5, TMED7, TMEM33, TMEM43, TMPO, TMTC3, TMUB1, TMX3, TOR1AIP1, TOR1AIP2, TPT1, TRAM1, TTC1, TUBA1B, TUBAL3, TUBB, TUBB3, TUBB4B, TUBG1, TXNDC12, UBA1, UBC, UBQLN1, UCHL5, UFL1, UGGT1, VAPA, VAPB, VAT1, VDAC1, VDAC3, VIM, VPS35, XPO1, YWHAB, YWHAQ, ZC3HAV1L, ZMPSTE24, ZNRD2

Column: 41467_2025_63496_MOESM4_ESM.xlsx-miniSOG_3-EA-Unnamed_2
Genes (103): ACTB, ADH5, AGK, AHCY, ATP5F1B, BET1, CA2, CALR, CALU, CANX, CCDC124, CERS2, CKAP4, COPA, CYB5A, DDT, DYNC1H1, EBP, EEF1A1, EEF1G, EEF2, EIF1AX, EIF5A, EMD, ENO1, EPRS1, GANAB, HNRNPA1, HSP90AB1, HSP90B1, HSPA1A, HSPA5, HSPA8, HYOU1, ILF3, IMMT, KPNB1, KTN1, LARS1, LMNA, LMNB1, LRPAP1, LRPPRC, LRRC59, MANF, MDH2, MTDH, NCLN, NME2, NSDHL, NUCB2, PABPC1, PARP1, PDIA3, PFKP, PFN1, PGAM1, PHGDH, PKM, POR, PRDX1, PRDX4, PRKCSH, PSAT1, PSMD13, PTPN1, RAB10, RAB21, RAB5C, RDH11, RPN1, RPS13, RPS20, RTN3, RTN4, SFXN1, SLC16A1, SLC25A5, SND1, SNRPD1, SRP54, SRPRB, SSR4, STIP1, STUB1, STX18, SURF4, TECR, TFAM, THBS1, TMED2, TMED7, TMEM33, TMPO, TOR1AIP1, TOR1AIP2, TUBAL3, TXN, UBC, UFL1, VAPA, VIM, XPO1

Column: 41467_2025_63496_MOESM6_ESM.xlsx-Parkin_dynamic_interactome-Unnamed_1
Genes (250): ABHD5, ABHD6, ACAD10, ACADVL, ACOT8, ACP6, ACSF3, ADARB1, ADCY3, AFG3L2, AHR, AKAP12, ALDH1L2, ALDH5A1, ALPL, AQR, ARGLU1, ARID4B, ATAD2B, ATAD5, ATM, ATP5PB, ATPSCKMT, BAZ1B, BCS1L, BDH1, BEND3, CA9, CBR4, CC2D1B, CCDC127, CCNL1, CD47, CD59, CD9, CDC42BPB, CENPA, CHDH, CLASP1, COA3, COBL, COQ6, COQ9, COX18, COX7A2L, CPM, CPS1, CPT1A, CRIM1, CYSTM1, DBT, DCAF1, DDX54, DGAT1, DIS3L, DNAJC19, DNAJC30, DNASE2, DNMBP, DOT1L, DPY19L4, E4F1, ECI1, ECSIT, EHHADH, ENTPD7, EPB41L5, EPHA7, ETFDH, EXO1, F11R, FAM234B, FASTKD3, FBN2, FCHO2, FIS1, FMC1, FOLR1, GAL, GPAM, GPBP1L1, GPC1, GPT2, H3-7, HADHA, HEXB, HGSNAT, HIRA, HMGXB4, HOOK1, HSD17B7, IDH3A, IMMP2L, INTS5, IRX3, JMJD1C, KDM2B, KIF18B, KRIT1, LARS2, LETM1, LLGL2, LONP1, LRPPRC, LRRC8C, LY6K, MALSU1, MCAM, MCAT, MCCC2, MECR, MED13, MFSD12, MGA, MGAT2, MIGA1, MIGA2, MIPEP, MLLT10, MLXIPL, MMAB, MRPL1, MRPL16, MRPL42, MRPL50, MRPL9, MRPS22, MRPS30, MSMO1, MTERF4, MTIF2, NCAPD3, NCR3LG1, NDUFA11, NDUFA12, NDUFAF1, NDUFAF4, NDUFB7, NDUFS5, NEMP1, NIPSNAP2, NLRX1, NNT, NOC3L, NOL9, OAS3, OXCT1, OXNAD1, OXSM, PANX1, PARP16, PCK2, PDK3, PER1, PEX6, PIEZO1, PIGN, PITRM1, PNPLA2, PNPLA4, PPOX, PPP4R3B, PRKAB1, PRKDC, PRKN, PRR14L, PTCD3, RANBP6, RDH13, RMDN3, RMI1, RNF149, RPL35, SACK1A, SDR16C5, SECISBP2, SELENOH, SETX, SH3BP4, SH3TC1, SLC12A7, SLC12A9, SLC1A4, SLC22A4, SLC25A15, SLC25A20, SLC25A33, SLC25A51, SLC26A2, SLC26A6, SLC27A2, SLC38A1, SLC38A2, SLC39A14, SLC41A3, SLC6A15, SLC7A2, SLC7A6, SLCO4A1, SOX13, SPEN, SPG7, SRD5A3, STAG1, STARD13, STON2, SUPT20H, SYVN1, TAMM41, TASOR2, TEFM, TERF1, TERF2IP, TFB2M, TFRC, THAP12, TIMELESS, TMEM132A, TMPPE, TMT1A, TRMT61B, TRMU, TSPAN3, TTC13, TTC14, TTC17, TXNRD2, TYSND1, UBN1, UNC13B, URB1, URB2, UTP20, WDR76, YEATS2, YY1AP1, ZBTB24, ZBTB33, ZBTB35, ZDHHC17, ZDHHC6, ZFC3H1, ZKSCAN8, ZMIZ1, ZNF217, ZNF22, ZNF593, ZNF644, ZNHIT6, ZZZ3

Column: 41467_2025_63496_MOESM6_ESM.xlsx-Parkin_dynamic_interactome-Unnamed_2
Genes (92): ACADSB, ADCY9, AHR, ALDH5A1, ARGLU1, ARID4B, ARRDC1, BCOR, BMPR2, CA9, CANT1, CCDC25, CCT6B, CD59, CD9, CHDH, COQ8A, COX18, CPM, CTIF, CYSTM1, DMD, DNAJC19, EFR3A, EHHADH, EPHA7, EXO1, FAM169A, FANCA, FGD4, FIS1, FMNL3, FN3K, GCC2, GOLGB1, GPBP1, GPBP1L1, GPC1, HAGH, HDAC5, HGSNAT, ING3, JMJD1C, KANSL3, KLHDC10, LSR, MAST2, MCAM, MECR, MED13, METTL14, MIF4GD, MIGA2, MLXIPL, MTHFD1, NCR3LG1, NDUFAF1, NECTIN3, NIPSNAP2, NRDE2, OLR1, OTUD5, PARP16, PARS2, PCK2, PITRM1, POLA1, PPP6R3, PRKAB1, PRKN, PROSER2, PRR14L, RINT1, RMI1, RNF115, RPRD2, RXRA, SDR16C5, SELENOH, SGSH, SH3TC1, SHPRH, SLC25A51, SLC6A15, SPG7, SPRYD3, TANGO6, TMEM185A, UBN1, USP13, ZBTB35, ZZZ3

Column: 41467_2025_63496_MOESM6_ESM.xlsx-Compare_with_QdiGly-44_common_proteins_in_SeeID_and_QdiGly
Genes (44): AFF4, AHR, BAX, BCS1L, CHPF, CPS1, CPT1A, CYB561, DNMBP, ECI1, ETFA, FANCA, FIS1, GCC2, HADHA, HARS2, HSD17B7, IDH3A, KLF5, MCCC2, MRPS22, MRPS30, NNT, NUMA1, OSMR, PCK2, PITRM1, PRKDC, PRR14L, PTCD3, RDH13, SLC12A7, SLC1A4, SLC38A2, SLC39A14, SLC3A2, SLC4A7, SLC7A2, SLCO4A1, SMARCC2, TXNRD2, UQCRC1, URB1, USP13

Column: 41467_2025_63496_MOESM11_ESM.xlsx-Fig_2f-Peason_s_correlation_coefficient
Genes (5): LAMP1, NES, PHGDH, SEC61B, TOMM20

Column: 41467_2025_63496_MOESM11_ESM.xlsx-Fig_3b-Unnamed_1
Genes (101): AARS2, ACADSB, ACAT1, ACO2, ALDH3A2, ATL2, ATL3, ATP2A2, AUP1, BCAT2, BCKDK, CANX, CKAP4, CLPX, CS, DARS2, DECR1, DERL1, DHCR7, DHX30, DLAT, DLD, DLST, DPM1, ERAL1, ERLIN1, ERLIN2, FH, GCDH, GLUD1, HADHA, HIBADH, HIBCH, HSD17B10, HSPA9, HSPD1, IARS2, IDH2, IDH3A, IDH3B, IVD, KARS1, LARS2, LONP1, MCCC1, MCCC2, MDH2, MRPL13, MRPL15, MRPL16, MRPL2, MRPL20, MRPL21, MRPL27, MRPL28, MRPL3, MRPL37, MRPL38, MRPL39, MRPL4, MRPL44, MRPL45, MRPL9, MRPS11, MRPS15, MRPS16, MRPS17, MRPS18A, MRPS2, MRPS22, MRPS25, MRPS27, MRPS30, MRPS34, MRPS5, MRPS7, MRPS9, NARS2, OAT, OGDH, PDHA1, PDHB, PDPR, POLDIP2, POR, PREB, RTN4, SEC61A1, SEC61B, SEC63, SEL1L, SSR1, SSR4, STIM1, SUCLA2, SUCLG1, SUPV3L1, TARS2, TST, UBAC2, YARS2
